Paper: PMC12663101
Source: Rummagene, which extracts columns of genes from supplementary tables. Genes are given as human symbols even where the study used another organism, and not in the table's order.

Column: 41467_2025_65796_MOESM1_ESM.pdf-1-DiscoveRx_Gene_Symbol
Genes (21): AAK1, ABL2, ACVR1, ACVR1B, ACVR2A, ACVR2B, ACVRL1, AKT1, AKT2, AKT3, ALK, ANKK1, AURKA, AURKB, AURKC, AXL, COQ8A, COQ8B, MAP3K5, MAP3K6, NUAK1

Column: 41467_2025_65796_MOESM1_ESM.pdf-1-Entrez_Gene_Symbol
Genes (24): AAK1, ABL1, ABL2, ACVR1, ACVR1B, ACVR2A, ACVR2B, ACVRL1, AKT1, AKT2, AKT3, ALK, ANKK1, AURKA, AURKB, AURKC, AXL, COQ8A, COQ8B, MAP3K5, MAP3K6, NUAK1, PRKAA1, PRKAA2

Column: 41467_2025_65796_MOESM1_ESM.pdf-3-BIKE
Genes (37): BLK, BMPR1A, BMPR1B, BMPR2, BMX, BRAF, BRSK1, BRSK2, BTK, BUB1, CAMK1, CAMK1D, CAMK1G, CAMK2A, CAMK2B, CAMK2D, CAMK2G, CAMK4, CAMKK1, CAMKK2, CASK, CDK11A, CDK11B, CDK13, CDK2, CDK3, CDK4, CDK5, CDK7, CDK8, CDK9, CDKL1, CDKL2, CDKL3, CDKL5, CHEK1, PTK6

Column: 41467_2025_65796_MOESM1_ESM.pdf-3-BMP2K
Genes (39): BLK, BMPR1A, BMPR1B, BMPR2, BMX, BRAF, BRSK1, BRSK2, BTK, BUB1, CAMK1, CAMK1D, CAMK1G, CAMK2A, CAMK2B, CAMK2D, CAMK2G, CAMK4, CAMKK1, CAMKK2, CASK, CDK11A, CDK11B, CDK13, CDK19, CDK2, CDK3, CDK4, CDK5, CDK7, CDK8, CDK9, CDKL1, CDKL2, CDKL3, CDKL5, CHEK1, PNCK, PTK6

Column: 41467_2025_65796_MOESM1_ESM.pdf-5-CHEK2
Genes (33): CDC42BPG, CIT, CLK1, CLK2, CLK3, CLK4, CSF1R, CSK, CSNK1A1, CSNK1A1L, CSNK1D, CSNK1E, CSNK1G1, CSNK1G2, CSNK1G3, CSNK2A1, CSNK2A2, DAPK1, DAPK2, DAPK3, DCLK1, DCLK2, DCLK3, DDR1, DDR2, DMPK, DYRK1A, DYRK1B, DYRK2, EGFR, MATK, STK17A, STK17B

Column: 41467_2025_65796_MOESM1_ESM.pdf-5-CHEK2_1
Genes (34): CDC42BPG, CIT, CLK1, CLK2, CLK3, CLK4, CSF1R, CSK, CSNK1A1, CSNK1A1L, CSNK1D, CSNK1E, CSNK1G1, CSNK1G2, CSNK1G3, CSNK2A1, CSNK2A2, DAPK1, DAPK2, DAPK3, DCLK1, DCLK2, DCLK3, DDR1, DDR2, DMPK, DYRK1A, DYRK1B, DYRK2, EGFR, MAP3K12, MATK, STK17A, STK17B

Column: 41467_2025_65796_MOESM1_ESM.pdf-7-EGFR_L858R_T790M
Genes (32): EIF2AK1, EPHA1, EPHA2, EPHA3, EPHA4, EPHA5, EPHA6, EPHA7, EPHA8, EPHB1, EPHB2, EPHB3, EPHB4, EPHB6, ERBB2, ERBB3, ERBB4, ERN1, FER, FES, FGFR1, FGFR2, FGFR3, FGFR4, FGR, FLT1, FLT3, MAPK1, MAPK15, MAPK3, MAPK7, PTK2

Column: 41467_2025_65796_MOESM1_ESM.pdf-7-EGFR
Genes (35): EGFR, EIF2AK1, EPHA1, EPHA2, EPHA3, EPHA4, EPHA5, EPHA6, EPHA7, EPHA8, EPHB1, EPHB2, EPHB3, EPHB4, EPHB6, ERBB2, ERBB3, ERBB4, ERN1, FER, FES, FGFR1, FGFR2, FGFR3, FGFR4, FGR, FLT1, FLT3, MAPK1, MAPK15, MAPK3, MAPK4, MAPK6, MAPK7, PTK2

Column: 41467_2025_65796_MOESM1_ESM.pdf-9-FLT3_ITD_D835V
Genes (32): CHUK, CILK1, FLT4, FRK, FYN, GAK, GRK1, GRK2, GRK3, GRK4, GRK7, GSK3A, GSK3B, HASPIN, HCK, HIPK1, HIPK2, HIPK3, HIPK4, HUNK, IGF1R, IKBKB, IKBKE, INSR, INSRR, IRAK1, IRAK3, IRAK4, ITK, MAP4K1, MAPK8, MAPK9

Column: 41467_2025_65796_MOESM1_ESM.pdf-9-FLT3
Genes (37): CHUK, CILK1, EIF2AK4, FLT3, FLT4, FRK, FYN, GAK, GRK1, GRK2, GRK3, GRK4, GRK7, GSK3A, GSK3B, HASPIN, HCK, HIPK1, HIPK2, HIPK3, HIPK4, HUNK, IGF1R, IKBKB, IKBKE, INSR, INSRR, IRAK1, IRAK3, IRAK4, ITK, JAK1, JAK2, JAK3, MAP4K1, MAPK8, MAPK9

Column: 41467_2025_65796_MOESM1_ESM.pdf-11-JNK3; 41467_2025_65796_MOESM1_ESM.pdf-11-MAPK10
Genes (33): KIT, LATS1, LATS2, LCK, LIMK1, LIMK2, LRRK2, LTK, LYN, MAK, MAP2K1, MAP2K2, MAP2K3, MAP2K4, MAP3K1, MAP3K13, MAP3K15, MAP3K2, MAP3K3, MAP3K4, MAP4K2, MAP4K3, MAP4K4, MAP4K5, MAPKAPK2, MAPKAPK5, MARK1, MARK2, MARK3, MARK4, MAST1, STK10, STK11

Column: 41467_2025_65796_MOESM1_ESM.pdf-13-MEK5
Genes (37): CDC42BPA, CDC42BPB, MAP2K6, MAP2K7, MAP3K10, MAP3K11, MAP3K9, MELK, MERTK, MET, MINK1, MKNK1, MKNK2, MST1, MST1R, MTOR, MUSK, MYLK, MYLK2, MYLK4, MYO3A, MYO3B, NEK1, NEK10, NEK11, NEK2, NEK3, NEK4, NEK5, NEK6, NEK7, NEK9, NIM1K, STK24, STK26, STK3, STK38L

Column: 41467_2025_65796_MOESM1_ESM.pdf-13-MAP2K5
Genes (39): CDC42BPA, CDC42BPB, MAP2K6, MAP2K7, MAP3K10, MAP3K11, MAP3K14, MAP3K9, MELK, MERTK, MET, MINK1, MKNK1, MKNK2, MST1R, MTOR, MUSK, MYLK, MYLK2, MYLK3, MYLK4, MYO3A, MYO3B, NEK1, NEK10, NEK11, NEK2, NEK3, NEK4, NEK5, NEK6, NEK7, NEK9, STK24, STK26, STK3, STK38, STK38L, STK4

Column: 41467_2025_65796_MOESM1_ESM.pdf-15-NLK
Genes (27): CDK14, CDK15, CDK16, CDK17, CDK18, OSR1, PAK1, PAK2, PAK3, PAK4, PAK5, PAK6, PDGFRA, PDGFRB, PDPK1, PHKG1, PHKG2, PI4KB, PIK3C2B, PIK3C2G, PIK3CA, PIK3CB, PIK3CD, PIK3CG, PIKFYVE, PIM1, PIM2

Column: 41467_2025_65796_MOESM1_ESM.pdf-15-NLK_1
Genes (31): CDK14, CDK15, CDK16, CDK17, CDK18, MAPK11, MAPK12, MAPK13, MAPK14, OXSR1, PAK1, PAK2, PAK3, PAK4, PAK5, PAK6, PDGFRA, PDGFRB, PDPK1, PHKG1, PHKG2, PI4KB, PIK3C2B, PIK3C2G, PIK3CA, PIK3CB, PIK3CD, PIK3CG, PIKFYVE, PIM1, PIM2

Column: 41467_2025_65796_MOESM1_ESM.pdf-17-PIM3
Genes (35): DSTYK, EIF2AK2, PIP4K2B, PIP4K2C, PIP5K1A, PIP5K1C, PKMYT1, PKN1, PKN2, PLK1, PLK2, PLK3, PLK4, PRKCD, PRKCE, PRKCH, PRKCI, PRKCQ, PRKD1, PRKD2, PRKD3, PRKG1, PRKG2, PRKX, PTK2B, RAF1, RET, RIOK1, RIOK2, RIOK3, RIPK1, RIPK2, RIPK4, ROCK1, SIK3

Column: 41467_2025_65796_MOESM1_ESM.pdf-17-PIM3_1
Genes (37): DSTYK, EIF2AK2, PIP4K2B, PIP4K2C, PIP5K1A, PIP5K1C, PKMYT1, PKN1, PKN2, PLK1, PLK2, PLK3, PLK4, PRKACA, PRKACB, PRKCD, PRKCE, PRKCH, PRKCI, PRKCQ, PRKD1, PRKD2, PRKD3, PRKG1, PRKG2, PRKX, PRP4K, PTK2B, RAF1, RET, RIOK1, RIOK2, RIOK3, RIPK1, RIPK2, RIPK4, ROCK1

Column: 41467_2025_65796_MOESM1_ESM.pdf-19-ROCK2
Genes (27): NUAK2, ROS1, RPS6KB1, SBK1, SGK1, SGK2, SGK3, SIK2, SLK, SNRK, SRC, SRMS, SRPK1, SRPK2, SRPK3, STK16, STK33, STK35, STK36, STK39, SYK, TAOK1, TAOK2, TAOK3, TBK1, TEC, TESK1

Column: 41467_2025_65796_MOESM1_ESM.pdf-19-ROCK2_1
Genes (35): MAP3K7, NUAK2, ROS1, RPS6KA1, RPS6KA2, RPS6KA3, RPS6KA4, RPS6KA5, RPS6KA6, RPS6KB1, SBK1, SGK1, SGK2, SGK3, SIK1, SIK2, SLK, SNRK, SRC, SRMS, SRPK1, SRPK2, SRPK3, STK16, STK33, STK35, STK36, STK39, SYK, TAOK1, TAOK2, TAOK3, TBK1, TEC, TESK1

Column: 41467_2025_65796_MOESM1_ESM.pdf-21-TGFBR1
Genes (37): KDR, MAP3K19, MAP3K20, NTRK1, NTRK2, NTRK3, PIK3C3, STK25, STK32A, STK32B, STK32C, TEK, TGFBR2, TIE1, TLK1, TLK2, TNIK, TNK1, TNK2, TNNI3K, TRPM6, TSSK1B, TSSK3, TTK, TXK, TYRO3, ULK1, ULK2, ULK3, VRK2, WEE1, WEE2, WNK1, WNK2, WNK3, WNK4, ZAP70

Column: 41467_2025_65796_MOESM1_ESM.pdf-21-TGFBR1_1
Genes (39): KDR, MAP3K19, MAP3K20, NTRK1, NTRK2, NTRK3, PIK3C3, STK25, STK32A, STK32B, STK32C, TEK, TGFBR2, TIE1, TLK1, TLK2, TNIK, TNK1, TNK2, TNNI3K, TRPM6, TSSK1B, TSSK3, TTK, TXK, TYK2, TYRO3, ULK1, ULK2, ULK3, VRK2, WEE1, WEE2, WNK1, WNK2, WNK3, WNK4, YES1, ZAP70
